Gene lists read by software from the paper's tables and supplementary files (Rummagene). Names were converted to human gene symbols, whatever the organism studied; row order is not kept.

Genes (33): ABCB1, ABCC2, ABCC5, ABCG2, ALB, CDA, CES1, CFTR, CRP, CXCL8, CYP3A5, DPYD, EGFR, EPCAM, ERCC2, GUSB, HTR3A, IL10, KCNQ1, KDR, MTHFR, NEUROG3, NOS2, OPRD1, OPRM1, PIK3CA, PTGS2, TGFB1, TGFBR2, TNF, TYMS, UGT1A1, XRCC3
Column: Table_5.XLSX-Sheet1-Target; Table_5.XLSX-Sheet1-Target_1; Table_4.XLSX-relationship-Target_name; Table_4.XLSX-the_information_of_33_targets-Gene_name
Caption: Supplementary Table **S5**  The degree of compounds and targets  Click here for additional data file

Genes (64): ABCB1, ABCC2, ABCC5, ABCG2, ALB, APOE, AQP2, C8orf34, CDA, CES1, CES2, CFTR, CRP, CXCL8, CYP2A6, CYP2D6, CYP3A5, DNA2, DPYD, EGFR, ENOSF1, EPCAM, ERCC2, FAP, GLP2R, GUSB, HTR3A, IL10, KCNQ1, KCNQ5, KDR, LTF, MEFV, MLNR, MTHFR, MVK, NEUROG3, NOS2, OPRD1, OPRK1, OPRM1, PIK3CA, PLCB1, PTGS2, SLC1A1, SLC25A13, SLC26A3, SLCO1B1, SLCO1B3, SPINT2, TGFB1, TGFBR2, TNF, TNFRSF11B, TNFRSF1A, TOMM40L, TYMS, UGT1A1, UGT1A7, UGT1A8, UGT1A9, UGT2B7, UMPS, XRCC3
Column: Table_3.XLSX-Sheet1-gene
Caption: Supplementary Table **S3**  All 64 targets related to diarrhea  Click here for additional data file

Genes (357): AAGAB, ABAT, ABCB1, ABCC1, ABCC2, ABCG2, ACACA, ACHE, ACP3, ADH1B, ADH1C, ADIPOQ, ADRA1A, ADRA1B, ADRA1D, ADRA2A, ADRA2B, ADRA2C, ADRB1, ADRB2, AHR, AHSA1, AIFM1, AKR1B1, AKR1C1, AKR1C3, AKT1, ALB, ALG5, ALOX12, ALOX5, ALPI, AMY2A, APAF1, APC, APOB, APOD, APOH, AR, ATF2, ATP2C1, ATP5F1B, BAD, BAX, BBC3, BCL2, BCL2L1, BIRC5, CA2, CACNA1S, CACNA2D1, CASP1, CASP3, CASP7, CASP8, CASP9, CAT, CAV1, CBR1, CCL11, CCL17, CCL2, CCNA1, CCNA2, CCNB1, CCND1, CCND2, CD40LG, CD86, CDC25C, CDC37, CDK1, CDK2, CDK4, CDK6, CDK7, CDKN1A, CES1, CFLAR, CFTR, CHEK1, CHEK2, CHRM1, CHRM2, CHRM3, CHRM4, CHRM5, CHRNA2, CHRNA7, CHUK, CLDN4, COL1A1, COL3A1, CRAT, CREB1, CRP, CRYZ, CSF2, CTNNA1, CTNNB1, CTRB1, CTRL, CTSB, CTSD, CXCL10, CXCL11, CXCL2, CXCL8, CYP19A1, CYP1A1, CYP1A2, CYP1B1, CYP2B6, CYP2C9, CYP2E1, CYP3A4, CYP3A5, DCAF5, DIO1, DPP4, DRD1, DRD2, DRD4, DRD5, DUOX2, E2F1, E2F2, EEF1E1, EGF, EGFR, EGLN1, ELK1, ENOX2, ENPP7, ERBB2, ERBB3, ESR1, ESR2, F10, F3, F7, FABP5, FASLG, FASN, FCER2, FN1, FOS, FOSL1, FOSL2, FXYD2, G6PC1, GABRA1, GABRA2, GABRA3, GABRA5, GABRA6, GAP43, GJA1, GLB1, GOT1, GRIA2, GSK3B, GSR, GSTM1, GSTM2, GSTP1, GUSB, HAS2, HIF1A, HK2, HMGCR, HMOX1, HSD11B2, HSD3B1, HSD3B2, HSF1, HSP90AB1, HSPA5, HSPB1, HTR2A, HTR2C, HTR3A, ICAM1, IFNG, IGF1R, IGF2, IGFBP3, IKBKB, IKBKG, IL10, IL13, IL1A, IL1B, IL2, IL4, IL6, IL6R, IL6ST, INPPL1, INS, INSR, IRF1, ISYNA1, JUN, JUP, KCNH2, KCNMA1, KDR, KITLG, KLF7, KNG1, LDLR, LITAF, LOX, LTA4H, LYZ, MAOA, MAOB, MAPK1, MAPK10, MAPK14, MAPK3, MAPK8, MAPK8IP2, MCL1, MDM2, MGAM, MMP1, MMP10, MMP13, MMP2, MMP3, MMP9, MPO, MS4A2, MT-ND6, MTTP, MUC1, MYC, NANOS2, NCF1, NCOA1, NCOA2, NFATC1, NFE2L2, NFKB1, NFKBIA, NKX3-1, NOS2, NOS3, NOTCH1, NOX5, NPEPPS, NQO1, NR1I2, NR1I3, NR3C1, NR3C2, ODC1, OGN, OLR1, OPRD1, OPRM1, PARP1, PCOLCE, PDE10A, PDE3A, PECAM1, PGR, PIK3CG, PIM1, PKIA, PLAT, PLAU, PLB1, PLCG1, PLK1, POLB, PON1, POR, PPARA, PPARD, PPARG, PPARGC1A, PPP3CA, PPRC1, PRKACA, PRKCD, PRODH, PRSS1, PSMD3, PSME3, PTEN, PTGER2, PTGER3, PTGIR, PTGS1, PTGS2, PTH, PTPN1, PTPN6, PYGM, RAF1, RASA1, RASSF1, RB1, RELA, REN, RUNX1T1, RUNX2, RXRA, RXRB, SBF1, SCN5A, SELE, SERPINE1, SFN, SIRT1, SLC2A4, SLC35A2, SLC45A2, SLC5A5, SLC6A2, SLC6A3, SLC6A4, SLPI, SMC2, SOAT1, SOAT2, SOD1, SPP1, SREBF1, SST, STAT1, STAT3, SULT1E1, TBK1, TDRD7, TEP1, TGFB1, THBD, TNF, TNFRSF10B, TNFSF10, TNFSF11, TOP1, TOP2A, TOP2B, TP53, TP53I11, TRPC3, TRPM2, TRPV3, UGT1A1, VCAM1, VEGFA, XDH
Column: Table_2.XLSX-Sheet1-Human_gene_name
Caption: Supplementary Table **S2**  All targets of constituents in HQD  Click here for additional data file

Paper: PMC5870050
